Source: Rummagene, which extracts columns of genes from supplementary tables. Genes are given as human symbols even where the study used another organism, and not in the table's order.

Genes (26): ARL17A, ATXN2L, CENPT, CTIF, DUSP8, ELOA, ENGASE, FGFR1OP2, GKAP1, GPATCH2, IFT56, ITGB8, LIPJ, MAPK1, MBP, NPHP3, OSBPL1A, PECAM1, PHLDB2, PLCB1, RABGAP1L, RNF34, SPTBN1, TSHZ2, VPS53, ZNF736
Column: 12872_2020_Article_1346.nxml--Gene_symbol
Caption: A total of **1**  List of intersection genes with differential gene expression in groups A, B, and CMAPK1NPHP3ARL17A−1.62MBPRABGAP1LPHLDB2PECAM1PVT1ITGB8LIPJATXN2LTCEB3CTIFOSBPL1ALINC01590−1.65PLCB1CENPTENGASEFAM27B1.36SPTBN1VPS53RNF34PGM5-AS1FGFR1OP2GKAP1ZNF736TTC26TSHZ2DUSP8GPATCH2

Paper: PMC6998363
